Gene lists read by software from the paper's tables and supplementary files (Rummagene). Names were converted to human gene symbols, whatever the organism studied; row order is not kept.

Genes (290): SLC29A3 ALPP HIVEP2 LY6K AMOT CYP27B1 CA2 CXCL10 AHNAK SMG1 KHK SEMA3F BCAR3 E2F7 TFPI2 DYNC1H1 DUSP1 ITGA5 CROCC ODC1 WDR45 PTAFR PHLDA2 MGA FGFR3 BTN3A1 FGD3 SPEN APOL1 CLDN15 HAS2 ADAM19 SERPINB2 IFIH1 SDC4 OTUD1 DOCK4 LIF DDIT3 EPHB3 BMP6 SYNE2 PGF NT5E TAGLN3 FOSL1 SLC4A7 PLIN2 RSAD2 PLAUR SOWAHC FOS MTHFD2 DUSP4 ACKR3 S100A2 CEACAM6 WNT9A GPRC5A MMP10 VEGFA COL12A1 HES1 IL24 CALB1 MYH15 NAV3 TINAGL1 N4BP3 EYA1 GABRB3 SMOX LAMA3 SPRR1B INTS8 IFI44L NFKB2 OAS2 ALDH3A2 EGFR EMP2 ETV5 AKAP9 SUSD1 SERPINB8 STOM FAM167A SRGAP1 RHOF MDN1 TRAFD1 DNAJB4 MATN2 SAMHD1 TNFSF10 PLEC SCN1A MACF1 UBD EDIL3 FERMT1 ANGPTL4 COL13A1 HPCAL1 PPP1R10 IFNL1 IFIT2 ZNF488 MYLK ZNF579 HSPB1 FAM216A GBP1 ADAM8 TP73 LYPD1 CD44 PRICKLE4 TRIM22 SMO DLC1 FOSB ITPRIP SH3TC2 HIVEP1 GZMB TNFRSF10A NEURL3 STYK1 NRG1 PLK3 ABL2 PRDM8 EEIG1 BOD1L1 NR4A1 ZBED2 MAST4 ID3 PML ECM1 XAF1 CMPK2 SYNJ2 CROT VAV3 SESN1 FAM107B AREG XDH IFI44 LAMC2 TNS4 YRDC DUSP6 SYTL1 UBR4 MMP1 OASL ARMC7 ADORA2B PTPRE SAMD9L YPEL5 EPN3 CCNA1 CCL2 CXCL11 IRAK2 SEMA7A PARP14 SLC15A3 OSMR DTX4 AVPI1 IL23A OSBPL7 MYORG SLC22A23 CDCP1 ITGA2 UAP1L1 IGSF9 CD55 IL33R CBX2 HERC5 FLNB USP18 LACC1 EPSTI1 HELZ2 STAT2 PTK6 SEMA3B SACK1A CCN1 DHX58 IFNB1 FST STARD5 PARP10 ZCCHC2 RHOV OLFML2A TGM2 SPON2 CYSRT1 OCIAD2 ZC3HAV1 DRAP1 PORCN WNT4 AKAP13 NR4A2 SPHK1 DKK1 HMGA2 PHC2 ADRB2 ZNF574 SHFL HBEGF MFSD2A NR2F1 SETBP1 AGFG2 KREMEN2 PRSS22 STX1A FAM241A LCK GDF15 SLC20A1 B3GNT3 CALB2 ZNF185 EREG IER3 LFNG NRP1 PRNP CXXC5 FN1 MMP13 SERPINE2 BCL2L1 CASP1 EGR3 MAOA CCN2 EMP1 S1PR5 JMY PIM1 PLEK2 PRRC2C GBP4 MAP1B SERPINE1 CCL5 IL11 ARID3B NCF2 GJB4 SH2D5 F2RL1 MAFK IRS2 PPP2R2B SNX9 MUC16 ABCB1 ARNT2 UACA APOL3 MAFF TRIB1 KMT2A PRKDC GEM PYGB LDLR FAT1 IFIT3 ZC3H12C LRRFIP1 GREB1L OSBP2 SPRY4
Column: 41598_2019_49886_MOESM2_ESM.xls-Hoja1-Unnamed_0; 41598_2019_49886_MOESM2_ESM.xls-Hoja1-GeneName
Caption: Dataset 1

Genes (68): DPY19L4 TNFAIP2 NDFIP2 IFITM1 FBN2 CYP2C8 GBP5 PARP10 HES1 TPRKB CCNA1 NDUFC2 NR4A1 HSH2D SLC15A3 SCAMP1 TMEM168 TRIM22 CLEC2B SHFL PSMD10 CNTN1 RELB FOSB CCL2 CMPK2 SC5D SRP9 SLCO1B3 IFIT2 CXCL1 SMG1 RNF19B DGKH IRF9 ANGPTL4 SYNE2 ABCD3 OAS3 RSAD2 USP18 KCTD11 SCOC CCL5 NOCT SMC5 EPSTI1 IRF1 TGFBR1 NEURL3 CDK2AP1 STARD5 S100A2 COPS2 IFNL1 TRAF1 RAB27B EGLN3 STAT2 DHX58 LIMS1 ELF3 ITPR2 COMMD10 IFIH1 ASPM PRDX3 IFNB1
Column: 41598_2019_49886_MOESM4_ESM.xls-Hoja1-GeneName
Caption: Dataset 3

Genes (85): SRP9 TTC22 ZNF316 ZNF579 MRPL41 CCL5 FHL2 CDK2AP1 NR4A2 COL5A1 IRF7 FOS UPP1 IER5L IFNL1 EXOSC6 APOL1 CCDC85B AVPI1 GEM CSF2 IL11 NR4A1 DHX58 HES1 FAM107B HMGA2 MBNL2 YPEL5 COMMD10 MUC16 MEX3D VEGFA FOSB EREG GBP4 MYH15 SYNE2 ZNF92 TSC22D1 PRNP HSPB1 SAMD9L HBB PARP10 CCNA1 HERC5 HIGD1A FST CTU1 PRDX3 GOLT1B PML NME2 ID1 PTPRS CDKN1A DUSP6 S100A2 HELZ2 EGR3 CYP24A1 MAFF SHFL FBRSL1 SGK1 IFIH1 HES4 PRELID3B SLC15A3 RSAD2 ANKRD9 NDUFC2 CALB1 FJX1 LAMC2 USP18 IFIT2 FOXC1 CD55 RAP1B HAS2 ZNF865 RAB5IF CITED4
Column: 41598_2019_49886_MOESM3_ESM.xls-Hoja1-Unnamed_0; 41598_2019_49886_MOESM3_ESM.xls-Hoja1-GeneName
Caption: Dataset 2

Paper: PMC6754496
